Paper: PMC12440881
Gene lists read by software from the paper's tables and supplementary files (Rummagene). Names were converted to human gene symbols, whatever the organism studied; row order is not kept.

Column: fcell-13-1593840.nxml-TABLE_1-Gene_name
Genes (6): DTNBP1, GPR143, LRP2, LYST, MYO7A, TYR
